Paper: PMC4617961 (part 1 of 2)
Source: Rummagene, which extracts columns of genes from supplementary tables. Genes are given as human symbols even where the study used another organism, and not in the table's order.

Column: supp_gr.190314.115_Supplemental_Tables.xlsx-Table_S2-Unnamed_5
Caption: Supplemental Material
Genes (1191): NCOA6, GORAB, ZFP36L2, CUX2, CASK, ZNF474, ABHD1, DYRK1B, OSBPL10, FYB1, ANKIB1, LRRC69, AGMO, USP13, CCDC117, PIP5K1C, LAMA5, RABGAP1L, EXOSC10, FKBP7, USO1, GNE, ZFAT, SUMF1, TRIM25, GLIS3, NELL1, LMAN2L, STK39, STPG2, ACSM2A, ZNF280D, BCAR1, GUCY1A1, PTPRT, ARID3B, CUL1, BCAT2, CHD7, PTGS1, ACSM5, COL4A2, NCR3, ASIP, PXDNL, ITGBL1, MTHFD1L, ATXN2, TAP2, PRKAG2, PLA2G4A, EIF2B3, ALDH1A1, SENP7, GALNT10, C6orf132, LYN, TMPRSS15, GABRR3, RBMS1, PEF1, PCGF6, STRIP2, USP3, EXOC4, ELMO1, ATP12A, TSLIG3C, PLD1, CDH20, TCF24, CNTNAP2, GNAI2, MYOZ3, ST8SIA1, MLLT1, TBC1D2, CDK6, SGTB, SRD5A3, NXPE4, UQCRQ, RFC1, KDM5A, EFR3A, ABCC3, CDH26, GPSM2, CASP3, HACD1, PPP2CA, ACOT12, ZYG11B, SQOR, TMEM126B, NRXN3, PODXL2, SMC1B, DIP2B, QTMAN, BBS9, RAE1, CPOX, LRRC47, BAZ2B, TAOK3, GHRL, RSU1, PDE9A, THSD4, DMXL1, MOB2, CSMD2, GRID2, ALOX5AP, CELF5, ZNF521, SEH1L, DAB2IP, ASB11, ZNF169, VPS13B, CHD6, STK24, HYKK, ALDH16A1, NRXN1, TMC2, BBS4, SLC41A3, SDCBP, ADGRB3, PRKDC, PARD3B, DOCK5, KHDRBS3, TRAF3IP2, PDE1C, PCDH11X, NID1, TANK, NECAB1, EZR, GNAO1, HSPBAP1, NFE2L2, SOHLH2, PTPN12, ASTN2, SRSF5, HP1BP3, ULK4, MCHR1, RAI14, PLCH2, NAV3, GLDN, BABAM2, GDPD5, BRI3BP, FAM124B, MAML2, GARNL3, CD109, ZFPM2, TREML2, NGEF, STK10, SMG6, RTN4RL1, COX17, MORC3, CADPS2, UBXN7, CMTM2, PTK2B, PRUNE1, LMNB1, ZNF385B, NPR3, CARF, TANC2, FBXO4, DIAPH3, PTPN20, RNF130, KLHL2, TLK2, MYH14, CCDC171, DGKB, HIF1A, LIPF, NAPSA, TM7SF3, GOLM1, CAMKK1, PTGES3L-AARSD1, CHRNB3, FLT1, IKZF5, FAM178B, ATP13A1, MRPS31, GTF2F1, ADAMTS6, SVOP, CCNB1, ADGRL3, POPDC3, PSIP1, CPEB3, CHLSN, DCLK2, B3GLCT, AP1B1, SPAG17, ACOT6, SLC25A18, CYRIB, ERI3, ROR1, CALCR, FAM13A, COX7A2, NVL, VANGL1, KCNAB1, DPYD, CNGB3, OSGIN2, IGSF3, PCNA, CNBD1, CDH17, GCN1, ATG14, ZNF318, TMEM247, BACE2, DENND4C, CELF2, PLXNC1, ALKAL1, MBIP, FNDC3B, PLEKHO2, NCBP2, CDPF1, C3, SERINC3, GLCCI1, PIWIL2, SARNP, CD274, AGT, TGFBI, TBC1D17, RAB1A, ARHGAP45, JARID2, RALGPS1, CTHRC1, PLD5, TFDP2, SOX5, DBT, DAZAP1, KMT2E, PPME1, TXK, NT5E, FSHR, PSMF1, KANSL3, EML5, CDK10, ASB15, UBP1, REEP3, PDGFC, RPTOR, ZNF451, SAMD4A, DYNC1I1, ZNF584, MYH8, NPC2, NFATC1, MSN, TTC34, ODC1, CDAN1, PPP1R7, CPA6, SYCP1, GTPBP2, AKAP13, PRKG1, NWD2, ETV6, TIAL1, GPN3, DNER, RBMS3, UBR5, TLN2, NIPAL4, FSIP2, CHRDL1, LHFPL6, MTSS1, CIZ1, YWHAE, EVC, OTP, SSUH2, STRAP, SH2D3A, CLCA4, PSKH2, ABCC5, EPHA6, MRC1, CNTNAP5, DIS3L2, CSMD1, ARFIP1, DAAM2, TRHDE, DYNC1LI2, VPS35L, PRXL2A, SMN1, RNF216, PRDM8, PTBP1, SVIL, CCM2, AGPAT4, NGF, EFCAB10, ALCAM, HNRNPA2B1, SEMA4C, ACSS1, ADRA1A, TPST1, ABRAXAS2, IL13RA2, FGF17, PROCA1, ADAM9, NOTCH2, FOCAD, ARV1, DDX5, NPHS2, DPF3, CDCA7L, WIPF3, DRD3, MAP2K7, C4orf33, GABRB1, DOK6, SNAPC2, PLPP3, ZNF34, MAST4, TIA1, VPS36, CLCN5, SGPL1, TLK1, ANGPT1, ACSF3, CEP135, PMEPA1, FER1L5, STXBP5L, SV2B, CCDC85A, CDC20B, LRBA, NCBP3, MYCBP2, JRKL, SATB2, LDLRAD4, CENPC, ARL15, TMEM39A, TTC38, SNRNP70, CCZ1, CADPS, SLC2A13, VIRMA, MPHOSPH10, MYH15, CTIF, PPP4R3B, LAMA3, ASCC3, MXI1, TPT1, MYO1C, TESPA1, MOSMO, CEP170, CDK17, SYNPR, PCDH7, RAPH1, HLTF, TKTL1, SLC38A2, DSTN, BRD7, PDS5A, LPXN, SCYL3, IL12RB1, ARL1, AGFG1, CPQ, DYRK2, GABRA6, MARCHF7, SLAIN2, PADI3, PARD3, GPBP1, RABGAP1, PARM1, ADA2, PPP1R12C, OPHN1, SNX18, CCN6, POMT2, SNX8, PSPC1, RUFY2, RANBP3, ATG10, CLCN3, EIF2B1, ING2, PRKACB, SYNJ1, FARP1, FCMR, NSFL1C, GORASP1, TMEM131, EFCAB6, ASAP1, BPTF, C3AR1, HEXA, PLCG2, CYFIP2, ARHGEF1, POT1, NCAM2, TG, ATRNL1, RC3H2, OTUD4, ADCY8, DOCK3, ST18, GIPC1, MPP4, PPP2R1B, ABCB5, SRGAP2, ACADM, FBN1, ERBB4, ARHGAP6, VPS54, PITPNB, ADARB2, SH2D1B, CDC14A, CAPN2, CACNA1H, SPMIP4, MEF2C, SAXO1, CFAP210, SLC38A1, TRPT1, VCAN, PLEKHA2, MAPRE2, SSRP1, FOXP1, GOLGA4, SNAP47, RRBP1, FKBP11, VSTM2A, CLASP1, TRPC1, ALG12, ABL2, SMAP2, KCNH8, TMEM126A, WLS, LMLN, EDEM3, CEP97, DYSF, PRKN, ISY1, ZNF652, EXT1, DCBLD1, TFAP2A, PALM2AKAP2, COL8A1, SLC35E2B, XRN2, ANKRD11, OSTF1, PCDH15, GAB2, GOLGB1, PRMT9, CREG1, UGGT2, MON2, LCT, CTTNBP2NL, NUP58, RNLS, ZCCHC4, DCP1B, RAMP1, GSTA4, FAM221A, ASIC5, TNK2, MKI67, BUB1, LAMA2, ERC1, SERPINA9, PBX3, MGAT5B, CDK13, GSAP, TRAPPC13, ARL2BP, RMDN1, CDKAL1, TMEM259, TACC1, RARS1, UNKL, SLC25A16, ZC3H3, MARCHF8, DSCAML1, MAP4K4, ESRRB, RFX8, KIF1B, TTC19, BCAS3, PFKFB3, RGS13, HAL, SEL1L2, CCNF, NAA16, XKR9, STXBP4, SND1, SYTL2, LIN9, NOC3L, HNRNPLL, SLC66A2, OPA3, RAB7A, PCMT1, PEPD, CSRP1, GLS2, C5AR1, TBC1D32, SLC15A2, TBC1D14, XRCC4, MCF2L, HOMER1, DGKI, TBC1D12, TENT4A, SPAG5, CALN1, POPDC1, KATNAL2, CNTN4, CHIC2, EEFSEC, IFT56, THOC1, ABCB4, TIAM1, CRELD2, SMOC2, TCF23, TMTC1, SCYL2, PLCB4, LIMCH1, PTPRB, ADGRG3, CDC37L1, SLC22A3, CDC42BPA, CKAP2, RFC5, HIVEP1, CIT, CBLN4, ACP2, MSS51, SPECC1L, ASXL2, PDIA6, MAP3K13, TM2D1, LRRCC1, OAS3, ROCK2, APOBR, POU6F2, PPP2R5C, ERG, NUGGC, RNF24, TRAF2, LRPPRC, FAM149A, YARS2, MAGI3, CHCHD3, RGS3, MBOAT1, MEMO1, RPL24, HSPA4L, PDZD8, UBTF, REV1, MOB1A, ZNF420, DBI, PAH, SPG11, OXSR1, DMGDH, OXR1, TMTC4, EFNA4, TSPAN33, PFKP, DEPDC5, PRPSAP2, CPA3, LRP1B, CFAP61, KYNU, MAGI2, FAM117A, GUCY1A2, NCOA2, NOAZFP, CEACAM20, TSPO, BMPR2, PRKAR2B, MEGF11, ZNF536, TSPAN3, TRAPPC4, PIK3C2G, SYTL3, ALKBH4, GATA3, CTNNAL1, CKAP5, ABLIM1, IPO11, EPHA7, PARK7, CYB5R2, IER5, SLC17A8, NFIX, GMDS, RTN3, TMEM38B, KIF1C, R3HDM1, BIRC6, VRK2, ANGPTL6, RBKS, KNL1, NAA10, RGS20, PCCA, RSPO2, CCP110, EPB41L1, GGA2, C5, TTC39B, ARIH2, SPATA22, CRLS1, ROCK1, STAT1, ARMC2, UBE2V2, TPK1, DLG2, GEN1, CCDC40, EVI5, SLC7A13, NBEA, PHKB, BTRC, MEIOC, HDLBP, PKP4, HGF, MUTYH, IFRD1, PAWR, CCNT2, ARB2A, ERLIN1, ANKRD27, MAP3K5, EFCAB14, STX18, COL22A1, TRIM23, POLDIP3, ARHGEF10, KCNAB2, ZFHX3, ZFYVE27, RBM27, UNC13C, TRIP10, SDK2, DGAT2, UQCRH, MROH5, SLC24A3, THRAP3, DDHD1, KCNQ1, PEDS1, PHLDB2, UBXN2A, LEPR, ARAP2, ZNF384, ARSD, SLC4A7, RNF220, ALG6, NUDT4, SHOC1, MYOCD, RPAP3, LVRN, FAM171A2, IGF2BP2, TMEM266, DST, ATP2B2, ANKRD44, CTNND2, SH3KBP1, CHUK, ZBTB2, RPRD1B, SERPINB11, MGAT5, TNR, CRTAC1, MIMS2, SNX29, SLF1, SLC37A1, FANK1, RYR2, SIPA1L1, DMD, RPS6KA2, ZKSCAN8, GGA1, C20orf96, NUDT7, KIAA1328, SUSD1, DNAJC12, NAALADL2, OPN1SW, MBOAT2, TCP11L1, PLCE1, GPR180, RAP1GDS1, PRTFDC1, MLH1, MMP12, RAPGEF2, ELL, PCDHGC5, WDR27, FAM135B, ADAM22, TRIB1, ZNF862, GTPBP4, TTLL5, PRDM14, TMEM45B, PRKCI, FXR1, CREB5, ADGRV1, MRPS35, TNPO1, WASHC5, EXTL3, TYK2, MAN2A1, TAFA2, UNC79, DPPA3, COQ6, C2, HMMR, LAMA4, ABCC9, CUBN, CACNA1C, OGFOD1, ATP8A1, PCCB, TSEN15, TAB1, CFAP77, IKZF3, MARCHF1, VWDE, SHARPIN, TNKS, CEP162, SREBF1, GGCT, MYOM1, AGAP1, TPRG1, UFD1, MED12L, LPAR3, LGR6, PRKCH, PEG10, UST, SGCZ, CHCHD6, BIN1, SLC25A45, LPCAT2, ATP9B, PTPRG, PTPRM, SLC8A1, CDC50A, LRRFIP1, ABI1, SNCB, AKT3, TNPO3, METTL5, TMEM255A, C2orf72, WWP1, CTNNA3, CHERP, INPP5A, SLIT2, TECPR1, FYN, RTF2, SERPINB9, ARHGAP35, DPYSL3, TUBGCP6, AHCYL1, RPS18, SEMA5B, CSKMT, MYBPC1, TNFRSF21, DNAAF9, DRC4, CD44, PNRC1, ABCA1, RASSF8, PEX1, MYCL, GNAS, HIPK3, RAPGEF3, C1orf94, PIGS, BMS1, GLRA1, SLK, NDST3, KIF16B, L3MBTL4, ADCYAP1R1, ANKS1B, CARMIL1, ROMO1, USP20, CDK12, OPTN, CPLANE1, ORC1, TCFL5, PHEX, KDM1B, UBE2L3, MLLT10, DNAJC21, MRTFA, DCDC2C, PTPRC, TJP3, CDC5L, RUFY1, C10orf90, CCNY, GALNT2, KLHL6, PRORP, MTAP, SUCLG2, TPR, ESF1, CASTOR1, ANXA6, LPIN1, ROBO2, SYN2, JADE1, IFTAP, GNG4, ITPRID1, ABCC12, ASPH, OSBPL11, SOX4, ZNF556, RASA3, PHACTR1, RAB3GAP1, NCKAP1, ANKRD66, DOCK2, AGFG2, GABRB2, SLC2A3, ERCC1, PSMA3, TTC28, VPS26A, TNFAIP8, PRKCQ, CLPX, CACYBP, CRISPLD1, PRR16, TRMU, TBL1XR1, PLEC, UNC45B, ENPP2, PTPRQ, CAMSAP2, B3GNT7, HNF4G, MIB1, TEP1, PDE4D, PDZRN4, WDSUB1, TACR1, SOS1, MCTP1, CACNA2D2, CDK7, NRG3, SSH2, NSMAF, FEZ2, COL28A1, FLT3, ATP13A3, NDFIP2, ANXA13, CALU, ALK, EPHA5, CD46, FILIP1L, PLEKHH2, CNOT7, DYRK1A, SDK1, MALL, RERG, SLC45A1, EPGN, BRME1, NPHP4, NR3C1, PDGFRA, EPC2, FAM47E, ATE1, MET, CRABP2, SETX, FBXL17, IQCJ, MIOS, BSN, TSPEAR, ACSL1, MYO1D, DHX29, KLF5, FBXW4, SLC27A1, PDPN, CD302, CEP120, AOAH, SPECC1, DYNC1H1, FAP, WNK2, DESI1, FRK, RNF111, PTPRN2, PHF3, CREB3L2, SEMA3D, TTC3, HEY1, NEURL1, ROBO1, EXOC6B, PRPF8, PPP2R3A, MITF, NNT, ADAMTS12, YJU2, ACVR1C, SRGAP1, BAG1, UTP20, EMP1, CBLB, TTK, ANKRD17, KIF11, CALR3, NDRG1, NECAB3, VPS13A, MTREX, PIK3R6, RSF1, LRRC27, EGF, CYTH1, STK33, MMP16, AGL, BPIFB6, ANKFN1, DMRT1, RBPMS, GNB4, GAD2, SEC24B, WWTR1, RNPEPL1, MYH9, APOOL, LNX1, NRM, MAP2K5, ESPL1, RIMS2, CFD, POLR3A, NUP153, CYTIP, WDHD1, RASAL3, DENND2A, DELE1, MYO5A, MDGA2, NEBL, FANCA, DDN, PRMT6, IFT88, NAALAD2, RANBP2, TENM1, THADA, NELL2, NTF4, IMMP2L, SF3A1, GPR39, DNMT1, RP9, HAS3, WWOX, P3H2, RASGRF1, MOV10, MANBA, SASH1, CCBE1, AOPEP, DARS1, PIK3CA, LRRC9, TRIM3, DPP7, ARL8B, GPD2, STK3, ATP10D, CATSPERB, ST6GALNAC4, PTPRD, RBAK-RBAKDN, NOL6, PAM, PPP2R2D, ACTR10, TSHB, SRPRA, SPTLC2, PRIM2, ARHGEF26, IMP4, SLC26A7, MICAL2

Column: supp_gr.190314.115_Supplemental_Tables.xlsx-Table_S5-Unnamed_1
Caption: Supplemental Material
Genes (2096): ADCY8, KCTD2, CTU2, GALM, NEFL, SLC25A40, VPS26A, DSTYK, DBI, SNX5, SLC37A1, TBC1D14, ITPRID2, RUVBL2, DOK6, MARK3, STK39, PAWR, ZDHHC1, PPM1F, COL4A2, AKAP13, EPS8, BLTP1, METTL17, OPTN, PAFAH1B2, AUTS2, RAC1, ANO7, MN1, DCT, GORASP1, ALG12, RARRES1, FNBP1L, RXYLT1, UBN1, PML, MBOAT2, ENTPD1, PRMT6, FAM13C, CUL1, KCNAB1, PRPSAP1, ACOT12, AP1B1, CIZ1, L3MBTL4, PARP4, MYOZ3, SF3A3, HDGF, MAML2, DNAJC25, FBN2, CLCN5, TCF24, SEH1L, GPC3, WRAP53, MKI67, MSN, SEC23A, PDZD2, GABRB1, NELL2, SORBS3, MICAL3, TMEM98, SEMA3D, CTHRC1, NDST3, MUTYH, EPC2, TBC1D17, NTRK2, FMO1, ATP10D, CAPS, DUT, SUMF1, RNGTT, HEMK1, UNC5D, RNF130, CUX1, SPEM2, FAT2, MAML1, CDK17, AHCYL2, CEMIP2, ASXL3, TLK2, NSRP1, TADA3, DNHD1, SRSF5, GGA1, GRM8, RAI14, LRBA, TSHB, DHX38, USO1, ARHGAP42, TIGD7, TKTL1, HEG1, RNLS, STK3, SRGAP1, ADCYAP1R1, RAB26, PGBD5, POU6F2, HAL, MKRN3, COL28A1, SGCZ, SHANK2, WASHC5, CDH26, PTBP1, ROMO1, CCNB1, CYB5R2, ZNF34, IQGAP3, ADARB2, RBMS3, F2, ERG, PTPRB, PGLYRP1, INPP5A, PPIL2, SOS2, MLPH, BIRC6, GPR85, PRM3, PAN3, SLAMF6, AKR1B1, CCNF, DRC4, EDC3, ANXA13, GDAP2, MAP4K4, LAMA5, HSP90AA1, C2orf72, CD79A, EMCN, NAA16, MET, CMTM2, SLC8A1, ARPP21, STX8, TSPEAR, SIX2, SLC38A3, LAMA2, LPAR3, NET1, FYN, PPP2R3A, RTN4RL1, ODF2L, RPA1, KIF11, RC3H1, BAG1, CDC42BPA, DDX47, PTPRT, DDN, GNAO1, NECAB1, GPSM2, MRPL24, UFD1, PMEPA1, SCARA5, TXNDC16, EFR3A, CDH1, KLHL13, NVL, POPDC1, SMARCA2, RET, SLAMF8, ROR2, GCM1, CDK5RAP2, GJC1, NNT, TRPC1, TCF23, SIPA1L1, ATP6V1E2, AGPS, PRKCQ, SLC17A8, LZTS2, RCL1, CABCOCO1, SLC22A13, GCC2, ANK3, PLA2G4A, TLR10, RASA3, LY6G5C, TCEANC, JMY, DEPDC5, PCNA, TPR, CDK13, OLFM1, COL17A1, C10orf90, LRPAP1, NOL6, DYRK1A, GTF2F1, ACOT6, DAZAP1, CYP11A1, IGF2BP2, PITPNA, OTP, PHLDB2, CIT, RAB7A, STXBP5L, FAM124B, USP3, SH2D3A, DPP7, MYH14, RAPGEF3, ICA1, CNOT10, PIK3C3, OSGIN2, PRKAA2, SERPINB9, ZYG11B, MTSS1, NDUFB4, SATL1, GUCY1A2, GEN1, GTPBP2, ASXL2, IQCJ, SND1, PDE9A, RRBP1, CCDC15, B3GNT7, SLC38A1, COG7, ERC1, CREG1, UGGT1, GABRA4, TEX14, CORIN, LIN9, TTLL11, ALMS1, PEG10, TMTC4, SSX2IP, PPP2R5C, SLC4A7, NDFIP1, PEX5L, A1BG, ZNF3, LRRC9, MITF, ATP8A1, KNL1, KCNQ5, ROS1, SLIT2, N4BP2, ATP13A3, MMP16, MRPS35, AKAP1, TIAM2, FAM168B, SRA1, PDGFC, TXK, ABLIM1, OPA3, ABHD1, MTMR2, BRME1, VPS13A, ERCC1, IER5, RAD9A, VPS8, KCNAB2, GDPD5, CASP9, PIK3CA, ESRP1, RASAL3, MPP4, DYNC1LI2, ZMYND11, KCNIP4, LDAH, BAZ2B, ATP2B2, TRPM1, MAP2K4, NECAB3, RERG, ETV6, SLA, WDR41, TNFAIP8, SLC26A3, NID1, SCMH1, GHRL, USP31, VASP, PCDH7, PPP2R5E, IL17RB, ACTN2, SIPA1L2, PHF3, AHI1, GABRG1, UBR4, KLHL6, MLLT1, CD46, FAM13A, CCDC110, P3H2, PC, PRTFDC1, CNTNAP5, CDAN1, NRGN, VPS13B, CCDC152, CHCHD3, GNB1, IGF1, RSU1, TNKS, ARL2BP, UBTF, SETX, GAD2, TAOK3, CACNA1S, NOTCH1, PPME1, AGT, PHTF2, NEIL2, PRPF8, PLD1, DYRK2, CPEB3, ZNF420, PSKH2, DRD3, MOV10, STK38L, UBE2U, NCKAP1, SLC38A2, TMEM39A, CPOX, NETO2, CYB561, KHDRBS3, MIOS, GLRA1, CACNA1A, ALG6, FBN1, TEX28, PRDM4, PCYOX1, USP20, PRX, BABAM2, KIF2B, PTPRN2, SPAG5, TAFA2, EML5, HDLBP, SYNPR, NAA10, SQOR, LRP4, ING2, GPAA1, RIMBP2, BMP6, ZNF556, SRCAP, ANKRD12, TCP11L1, PLEKHA8, KIRREL1, NAALADL2, HGH1, CHRDL1, TNIK, SPTBN4, TAS1R2, CNST, EEFSEC, PTPN22, KRT26, PCBP2, PAK5, CHST6, AP3B1, GNAZ, PLEC, UMODL1, COL4A4, VMA22, MRPS31, TNPO1, TAS2R10, DIS3L2, RPS18, FAM3C, EFCAB6, CFAP126, EPGN, MCTP1, DIAPH3, CREB3L2, FCHO1, KCNQ1, ZNF648, PEX1, SERINC3, LMLN, CRTAC1, SHBG, ACSS1, CTDSPL2, PIP5K1C, RSF1, ABCA4, CUX2, SHOC1, WIPF3, PSMA3, TFAP2A, ARAP1, PDE10A, SSRP1, NDUFA8, IMP4, OSTF1, FZD6, WSB2, FLT1, DDR1, ZFPM2, CHLSN, PRIM2, EPB41L1, RALGPS1, NT5E, BLTP2, HCN1, TBC1D10A, PCNX2, MED13L, GNG4, LCT, CDK7, SYNJ2BP, GABRA6, ARHGAP45, WNK1, ZFAT, RABGAP1L, PUM1, DMXL2, FBXW4, AGFG2, SEC24B, NFATC1, COL22A1, ANXA6, NAALAD2, L3MBTL2, WWTR1, ADAMTS18, ERBB4, VPS16, STARD7, EIF2B3, KLRD1, TMEM126B, MOB2, CEP135, PARM1, SARNP, OSBPL10, CEP170, EFHD1, EXOC6B, ADAM22, NFIX, ABCA5, UNC45B, CFI, NSFL1C, TIAM1, TACC1, OXSR1, CKAP2, PRPSAP2, MTRR, LRRFIP1, SYNE1, ZNF438, CSMD1, SNCB, CMKLR1, POMT2, ALDH1A1, HOMER1, CALR3, CDC42BPB, WLS, CYTH1, XRN2, ASB11, ZFPM1, EVC, KDM5A, RFC5, SERPINA9, C2, GANC, FAM135B, TBC1D13, NLGN4X, SLC25A13, GPRASP1, GPR180, B4GALNT4, CPA6, LY75, PPP1R7, NRXN3, ATP9A, PPFIBP2, ZNF668, HAS3, PTPN12, GCN1, ADA2, BDP1, SLC2A3, CENPH, SLC25A30, TRAF2, GJA3, POFUT2, NISCH, NPC2, CLOCK, ZNF521, ACSF3, DIAPH1, PRKAR2B, COL12A1, NPRL3, MYH9, SOX5, TFDP2, MAST4, HAPSTR1, MCRS1, CEACAM20, TIMP4, RPS6KA2, NMNAT2, EXTL3, RGS3, APEX1, CCNT2, ZBTB2, PARD3B, CKAP5, ZNF384, GPR137B, PCDH17, ADAMTS19, CYP2A13, RAB3GAP1, CNTN4, SGPL1, ADGRB3, TENT5A, LAMA3, AKAP6, C20orf96, PTPRD, TBX18, CASTOR1, STIMATE, SOHLH2, MON1A, THOC1, FAM178B, YARS2, TPT1, COPG2, ARSG, HMCN2, ASAP1, CCDC50, GAB2, APPL2, ABCC5, KSR2, GFRAL, HACD1, CAPN3, UGGT2, SDK1, ZNF474, DNMT1, ST6GALNAC1, CLCN3, ERI3, LATS2, CCDC14, IL18, ARFGEF2, CELF5, ANK2, MXI1, PUM3, ABRAXAS2, MRPS34, TAF4B, CEP89, ACADM, RAMP1, PAM, GABRA2, NDFIP2, MGAT5B, KIF16B, KIF1C, LOXHD1, MAPK7, DCAF17, ZNF620, RASA1, FBXL6, MEGF11, DCPH1, PAPPA2, LAMA4, NUP58, AHCYL1, WNK2, FRMD3, ABCC11, HSPA8, STK10, ZNFX1, CD58, PHEX, XKR9, TTC19, JADE1, CCNY, FILIP1, PRSS16, TBPL1, AGL, NDRG1, CCDC85A, ELANE, GRIP1, SACS, FSTL5, MPHOSPH10, SFI1, ITCH, RNF220, DPP4, GABBR2, FEZ2, ASNS, PRDM8, ST6GALNAC4, MAN2A1, MBIP, PCDH11X, CMAS, FAM184A, VCAN, MUC4, RUFY1, GNAI2, FARP1, ITGBL1, FOLH1, CDK10, ENPP2, TP53, ZNF385B, CLCA4, P4HB, USP24, DENND1B, NCAM2, LRP1B, NUP153, SNX8, IKBKG, ARAP2, GIGYF2, RBMS1, RABGEF1, STAT1, DHX29, SV2B, FPGT, ARV1, NTF4, ACSL4, SNX29, NCOA6, ECT2, CCBE1, C5, NPTXR, KLRG1, R3HDML, POLDIP3, SEMA5A, FCHSD1, ANKFN1, PTPRH, NEK1, NOC3L, OR4D11, FAM149A, ZNF367, RBKS, ZNF423, ANAPC1, KIAA1328, CNTN2, TRIM23, LITAF, DSCAML1, GPAT2, PDE4D, TBC1D2, DCP1B, OSBPL11, RASGRF1, TAS1R1, COQ6, CD274, ROR1, SVIL, TLR5, DHX37, KL, CFAP119, PPIL1, UNC13C, PRORP, PRUNE1, NOL9, HPS1, MAP3K5, AGFG1, PRKACB, CTNND2, SESN3, ACADVL, LMBR1L, ACKR5, PPM1L, IKZF5, EIF4H, ZDHHC5, NR6A1, PTPRM, MICAL2, WNT8B, TIAL1, PLD5, PHKG2, RAPGEF1, DYRK1B, FBXO11, PIH1D1, CENPK, BCAS3, SFXN3, RYR2, ORC1, DPF3, RUNX3, TSPAN10, SEMA6D, LTBP2, TIA1, MYH15, KIAA0232, BBS9, LENG8, UBE4B, DOCK2, RPRD1A, PRKN, RAB1A, SPAST, TAP1, CATSPERB, ESYT2, SYK, FGD2, DIP2B, CSRP1, RHPN2, FANCA, MACROD1, ACVR1B, RNF111, PTPRG, KRT12, ATP9B, WRNIP1, SCN1A, PRR5L, NIPAL4, ACOT8, SATB2, EDIL3, GNAT3, ACTR8, B4GALT6, ZNF236, PCYT2, CHIC2, LNX1, SPMIP4, KCNN4, ZFHX3, SMG6, GOLGB1, C2orf42, PHACTR1, DDX4, TNK2, TCFL5, DELE1, HOMER2, TNR, TMPRSS15, RAE1, RALGDS, AURKB, AHCTF1, ZCCHC7, SH3KBP1, GCM2, UBXN4, RPRD1B, SHMT2, ETV5, DSTN, PLCH1, ZNF652, SYCP1, MINDY4, TSLIG3C, MAGI2, AGAP1, TRIM3, CPT2, ARL8B, PPP2R2B, ALKBH8, ARHGAP35, NAV3, ARHGEF10, TMEM126A, DLL4, NOAZFP, FAM117A, BBS4, ADRA1A, DCDC2C, APOBR, TRHDE, PADI3, FXR1, MMP21, TRPM7, HTR7, CPT1C, SLK, MYOCD, OGFOD1, CBLB, MTMR3, ZNF276, WDHD1, LRP1, TTBK2, REX1BD, ARL15, ACER2, RGS17, ASB15, NKX2-3, NOTCH2, HYOU1, OSBPL6, UTP18, ASPSCR1, DNAJC12, HP1BP3, NCBP3, ODC1, SCYL2, TRIP10, UBE2K, UST, LIPH, RERE, ANKRD44, FKBP7, ZFR2, LOXL1, PLA2G4E, DRAM1, PLCH2, COBL, PPFIA2, TGM3, SPTAN1, FBXL17, DARS1, PACS1, PLCE1, AKAP7, CDCA7L, PHLDA1, TMTC1, TPST1, GATA3, RIMS2, CNTRL, PQBP1, TBL1XR1, PIGV, FBXO9, DLG2, HNRNPUL1, EIF4EBP3, INSYN1, VAC14, HIKESHI, GLIS3, LRRCC1, HOXA3, GALNT2, TJP3, WDPCP, SCN2A, FOXRED1, CHCHD6, TTC38, LRCH1, ARFIP1, ABCB5, IL1RAP, BTBD3, DAB2IP, MAP2K7, CYTIP, PODXL, PRP4K, DCBLD1, UBR5, COG6, WDR88, ARID3B, DNAJC1, LRRC27, DBT, CEP97, RNF6, IFT43, NFE2L2, PLCB4, ATL3, LHFPL6, OPHN1, PKP2, ZNF202, OLFML2A, SHARPIN, PFKFB3, PDS5A, SLC66A2, GARNL3, TAB1, WDR19, TEP1, TTLL5, UBE4A, LIPF, TSKS, WWP1, AMBN, ALCAM, PARK7, LIMCH1, DMXL1, QTMAN, LIPI, RAMAC, DPY19L1, DNM3, TNFRSF21, SMN1, CRELD2, RNF24, KMT5C, AASDH, DRC2, FCHO2, STX18, COL16A1, CHRD, STON2, MMP3, RPS6KA4, PCDH12, CDH20, DENND4C, ST18, NCR3, PDZRN4, MON2, PHPT1, ACD, ZNF462, EDEM3, TREML2, CTNNA3, PRDM14, ZNF804A, TTK, WDSUB1, HERC3, CRLF3, TRPT1, PDIA6, NPHS2, SMOC2, PXK, ABHD15, ARMC2, CCDC47, DNM1L, PPP1R13L, FBN3, TPK1, HMMR, CSNK2B, SNX18, HLTF, UTP25, SH3YL1, RAD21, ACVR1C, PEF1, HMGA1, CHUK, SERPINB11, GRID2, ADAMTS12, AGPAT4, STX6, MAPRE2, CPA3, RGS13, METTL5, TEKTL1, PACRG, MLH1, SLC22A3, SPAG17, DOCK3, CALN1, CDH17, GLCCI1, PHKB, SPATA16, COP1, PFKP, DCUN1D4, CHL1, LRPPRC, PREX2, CPEB2, NIBAN1, CDK6, THADA, CEP95, HSPA4L, METTL3, ABI2, SMYD3, RUFY2, SASS6, SRD5A2, ASCC3, PSIP1, UBE2V2, ADAMTSL3, DNAH11, CCP110, XRCC4, FOXP1, IL33, IFTAP, DNAJC2, PHF20, RANBP3, FSTL4, PITPNB, INPP5D, XPNPEP2, COL8A1, OCIAD1, ZBTB8A, MYCBP2, SLC15A2, SUCLG2, BTBD18, ISG20, SEMA4C, ITGAE, PPM1H, PRKDC, ROCK2, EXOC4, POP4, ANO6, PRR7, CTIF, CDS2, HEXA, SMG7, ADGRL3, TRIM37, HMGN1, MORN3, AGMO, DGAT2, NSMAF, CASK, NELL1, MNAT1, ELMOD2, GPBP1, MYO1D, AKT3, B3GLCT, CFAP43, TTC13, TBPL2, RDH13, MAPK8IP3, SUPT3H, TSPAN5, SAMM50, CARNMT1, TXNDC5, MAP2K5, SH2D1B, BTRC, TSPAN33, EXT1, ARL1, RIMS1, SLC25A45, CACNA1H, SLC41A3, CUBN, CACHD1, CAPN2, MOSMO, CCDC116, CCDC102B, LYPD1, TNRC6A, SIAE, IBA57, PEPD, DOCK1, CRISPLD1, TRAPPC4, PLXNA2, DYNC1I1, PLCG2, ZCCHC4, FYB1, CCDC82, ATP12A, PLEKHA2, NR5A2, PCDHGC5, RIPK1, ARNT, UNKL, PTPDC1, OR1K1, UBE2I, GGA2, TMEM266, STRC, GAS2L1, KIAA0825, RETREG1, NETO1, MCM6, KYNU, SIRT3, KBTBD3, ZEB2, CHRNB3, KIF1B, LGALS4, SEL1L3, PCCB, NOS3, ZFYVE27, EIF3B, ARAP3, TBC1D12, VPS36, LHX5, SLC26A8, HGF, RBM27, PTCH1, CELF2, STK24, C3AR1, OTC, SMARCA1, VPS28, RHOA, PPP4R3B, XKR4, RNF150, CCDC88C, EYA1, ANKRD17, MAP1S, KCNAB3, ELMO1, FCMR, SEL1L, BMS1, NTM, MRI1, ABCC9, MUC16, PDPR, LPCAT2, MX1, ATP6V0E1, DPPA3, TSEN15, ITFG1, FCGBP, CRKL, DNM1, BRD1, ELP3, MSL3, PCMT1, THBS1, SLC6A9, ZNF318, PDZD8, C1QL1, PLPP3, RGS20, HIF1A, NECAP1, BCAR1, PRR16, CLDN19, TMC2, GGCT, NXPH4, VPS54, NCAM1, FBLN1, GRIN2B, ELAPOR1, GRB10, PIGS, TYK2, RABGAP1, ARHGAP44, PDE4DIP, YWHAE, SPATA22, TAP2, BIN1, PRKCI, TTC28, TM7SF3, CUZD1, ADAM17, SDCBP, FSHR, CDCP2, ANKS1B, MYH7B, OCIAD2, PNRC1, ZBTB46, MTHFD1L, DEAF1, BAD, DGKI, SNAP47, KLF5, AANAT, CENPA, CRLS1, EGLN2, CNGB3, ADGRV1, OTX1, TM2D1, FSIP2, ASTN2, GRIK5, SNRNP70, SVOP, ATG10, DCST1, MRPL1, HAS2, PI4KA, TG, MAP3K13, RAD51, ARHGEF16, ITPRID1, SYTL2, MIB1, ATE1, CFD, NCOA2, LAP3, SNTG2, CMTM1, KREMEN2, PIWIL2, PPP1R12C, MYO5A, MALL, CIMIP6, ARSD, PALLD, UQCRQ, MYO1C, RANBP10, OSBPL8, NBEA, UBXN7, TTC3, CEP120, KHDRBS2, PPFIA1, ADK, MSRA, CHD5, PODXL2, SYN2, ARHGEF26, PHACTR2, RNPEPL1, KATNAL2, MYO19, ZFP36L2, ANKRD42, THRAP3, FKBP11, OAS3, ACACA, ETFBKMT, SEC14L2, SRGAP2, LRRN3, BCAT2, CCDC88A, PARD3, KLHL2, DYSF, RPTOR, FER, RCAN2, PRDM2, SOS1, INPP4B, UQCRC2, UQCRH, FGF17, TTC29, RFC1, DDX5, PREX1, CPM, TPRG1, THBS4, FNDC3B, IGF1R, GTPBP4, NRM, L3MBTL3, CASP3, FRK, CDC14A, TUBGCP6, CUEDC1, C3, CNOT7, INF2, GEMIN5, LGR6, SRD5A3, SLC25A16, PLRG1, RARS1, PPP2CA, GPAM, GOLGA3, MYO16, ESF1, EDC4, FAM91A1, CCDC117, COMMD8, SNAPC2, EXPH5, SCN11A, TCEA1, NRXN2, ROBO2, ADGRG3, BACE2, GRHL2, ULK4, TRMU, GLDN, BRD7, WDR90, NPR3, PPWD1, ANKRD27, PTK2, ZNF48, CNBD1, SDK2, CACNA2D2, ZNF365, ELL, CORO1B, ZC3H3, NAPSA, BCO1, GPR39, MYO6, DNAJC21, DPYD, ABI1, PPP2R1B, ARID4B, NPHP4, APOOL, TECPR1, DLG5, SSBP2, ITPR1, MED6, ABCA1, ST8SIA1, COL24A1, STK33, MYH8, OTUD4, CNTNAP2, CYRIB, GDE1, ERLIN1, SAXO6, ANAPC16, ATXN2, GLS2, GABRA5, LCORL, OPN1SW, CCDC87, LYN, FAM193A, FAM47E, PCGF6, CSMD3, TEAD1, CLK3, TGFBI, CCN6, SPECC1L, CDKAL1, ATG14, VSTM2A, SHLD2, ABCB4, VRK2, ARHGEF1, GABRR3, CACYBP, CRLF1, ADAM9, USPL1, PRKG1, ABT1, PRDM6, FHIT, SLC35E2B, ZNF280D, RC3H2, RIC3, SLC27A1, SPECC1, SPARC, EDEM2, C5AR1, ZNF169, SCGN, KIAA1614, SVEP1, POT1, TRIB1, PLXNC1, CNGA1, ACSL1, FBXW2, ST6GALNAC6, ZNF862, LRIG2, CCDC40, LRP2, BSN, POLR3A, FCRL4, ACTR10, ATP13A1, CACNA1C, WWOX, SERHL2, SMG1, RFX8, FBXO4, CADPS, PPP6R3, SGTB, AARS1, ARF4, IGSF3, WDFY3, LRRC20, SYBU, THSD4, CD8B, JAK3, FGD4, TCERG1, PSMF1, BPTF, ZNF584, GPN3, WDR27, MCHR1, VPS35L, SLC20A1, PRCC, GSTA4, TTN, IFT88, ZNF536, ACP2, SAMD4A, MANBA, ARMCX4, METTL26, UBXN2A, ALOX5AP, GPD2, MARVELD2, IFRD1, TSPO, RSPO2, CADPS2, F13A1, GALNT10, MTAP, PLA2G4D, GLRA3, EPHA7, CBX4, PRDX6, DYNC2H1, MAGI3, CTTNBP2NL, STAG3, CWH43, ALDH16A1, MSX1, CARD6, DEGS1, MED12L, JRKL, PHF2, GNE, FBXL7, RSPH9, SCYL3, GRM7, TMC8, TATDN2, SF3A1, IFT25, SULT1B1, FAM161A, GTF2E2, FAM234A, SRSF7, PCCA, TRIM25, LIMD1, BACH2, BST1, EVI5, GPA33, SEMA5B, SLC7A13, RBM46, CARMIL1, CHDH, INSIG2, TSLIG2, HPF1, DDHD1, LMAN2L, NEBL, RBPMS, NR3C1, TTC34, GREB1, FANCD2, KLB, SLF1, DST, ARHGEF3, CLPX, HBS1L, ZHX3, GSDMA, ARFGEF3, PPP3CC, POLR3E, SLC26A7, SLC44A1, ZKSCAN1, HIVEP2, RAP1GDS1, DYNC1H1, C10orf71, GUCY1A1, GMDS, ZNF469, PKP4, PRKAG2, AOAH, AP3B2, ZNF529, CDC5L, PCSK1, CDC37L1, PRKCH, VIRMA, MRC1, PLEKHO2, NIBAN3, FNBP1, EIF2B1, EZR, SUSD1, TIMCC, FAT4, CDC20B, PDGFRA, SLC2A13, B3GALT4, PEBP4, CALU, IKZF3, MRPL28, TLN2, RBFOX3, NUDT4, ARIH2, PIK3C2G, ARHGAP10, PTK2B, ASH1L, PDPN, GOLM1, C4orf33, CD44, EP300, SLC6A7, TBC1D4, LTBP4, PSMB6, FLNA, LMNB1, CD6, TANC2, DMRT1, ZNF606, SLC25A18, C6orf132, IVNS1ABP, GNAS, SLAIN2, PCDH15, WDR35, MYOM1, JARID2, SPTLC2, MTREX, TENT4A, SASH1, CCM2, ABCC12, PTCHD1, TMEM131, POU3F2, EGF, ABCF1, ROBO1, PPP2R2D, CHD6, SLX4, PPM1A, ALKBH4, CD180, NOSTRIN, NTN5, STAM, ESCO1, ABCC6, GEM, PALM2AKAP2, IFT56, UBP1, C19orf53, UPF2, HIPK3, MGAT5, ANKIB1, PSMA6, TACR1, LPXN, ATRNL1, FER1L5, TNPO3, DOCK5, HSPBAP1, HNRNPA2B1, TRAF3IP2, DGKB, NAA35, HNF4G, HPDL, HEY1, CTTN, ESPL1, EPHA5, ACSM2A, PDE1C, CSKMT, EPHA6, ADAM32, RAPH1, ESRRB, CBLN4, SAXO1, CCDC7, SH3RF2, USP13, TMEM45B, BTBD19, APBB1IP, EMP1, FANK1, RND3, SMC1B, SH3TC2, FADD, ARB2A, SYNJ1, MRTFA, GIPC1, JAK1, MFAP5, GORAB, PTPRQ, GNB4, BUB1, NUDT7, SLC68A1, SEC11A, CD302, SYTL3, COX7A2, RASSF8, RASGRF2, ABCC3, FFAR4, SREBF1, EXOSC10, MCF2L, TRIM11, OXR1, SLC45A1, KIT, IL6ST, GRIA1, TARBP1, ANGPTL6, YTHDC2, CLASP1, REDIC1, MBNL1, FAM111A, SYNE2, KCMF1, ZNF710, EFCAB10, CREB5, DMD, RSPH14, SNAPC4, SPG11, HARS2, TLK1, NAA30, NGEF, ARNT2, TNFRSF11B, TFR2, REV1, ASPH, CNTNAP1, ABL2, NRXN1, HIP1R, DYNC2I1, IPO11, AFF2, FCRL1, BMPR2, COX17, PSPC1, STXBP4, DNAH8, IL12RB1, CHD7, FILIP1L, LRRC47, ADAMTS7, TTLL8, FAM171A2, MORC3, PIK3R6, RPL24, CHERP, GABRB2, DENND2A, ISY1, VANGL1, TMEM38B, RTKN2, CPLANE1, DAG1, CDC50A, FLII, NRG3, PTPRC, SCFD2, DCLK2, SENP7, RLIM, FAP, C1QTNF4, RPAP3, MAP3K1, DNER, CECR2, SEL1L2, ROCK1, FERRY3, FLT3, YIPF3, ALK, POFUT4, LEPR, DOCK4, RTN3, AOPEP, ADAMTS17, PEDS1, GPX8, TAF2, CARNS1, HSD17B4, OSBPL1A, SMAP2, RP9, REEP3, MED17, ANGPT1, TTC39B, RANBP2, MYO10, CTDP1, TSHZ3, IL13RA2, RSAD2, PAH, HOXA10, SSH1, ZNF554, NCBP2, PYGO1, IMMP2L, YJU2, PLCB3, RNF216, CCZ1, CRABP2, R3HDM1, CD109, CTNNAL1, HMGCLL1, PBX3, ENOX1, PROCA1, PTGS1, TANK, SSH2, APBB3, VCAM1, SOX4, ANKRD11, MFN1, CAMKK1, PLEKHH2, TOR1B, PIR, RABGGTA, LPIN1, RAB27A, STRAP, TSPAN3, CLDN16, MAL2, PXDNL, PTPN20, RECK, SLC1A6, KCNH8, GNPTAB, SLC24A3, TRIM13, DAAM2, SRPRA, NCKIPSD, IRF2, MBOAT1, CAPN9, DPYSL3, SV2A, CRY1, UTP20, NGF, MMP23B, DMGDH, KCNH3, ADAMTS6, DENND10, RAPGEF2, EFNA4, VWA1, LYPLAL1, MEF2C, DNAH5, ARHGAP6, EPS15L1, CDK12, PDE2A, TRUB1, FAAP24, SLC1A4, MYBPC1, CACNA2D3, TET1, ZNF451, ASIP, DNAAF9, KRR1, MLLT10, MYPN, GLG1, EPHA1, BRI3BP, TRPS1, UBE2L3, CSMD2, LRRC69, FBXW11, SH3PXD2A, KDM1B, SMAD2, LRFN5, POPDC3, LRP6, MDGA2, TOX2, GOLGA4, CYFIP2, HIVEP1, ACSM5, LIF, IRF4
